Paper: PMC10624670
Source: Rummagene, which extracts columns of genes from supplementary tables. Genes are given as human symbols even where the study used another organism, and not in the table's order.

Column: 41467_2023_42440_MOESM4_ESM.xlsx-Cytokine-Unnamed_0
Caption: Source Data
Genes (15): IL7, NGF, IL4, TNF, KITLG, CXCL11, CCL3, VEGFD, CCL2, CXCL13, CCL11, CXCL9, IL15, CXCL10, CCL4
